Paper: PMC11448018
Gene lists read by software from the paper's tables and supplementary files (Rummagene). Names were converted to human gene symbols, whatever the organism studied; row order is not kept.

Column: 13195_2024_1578_MOESM3_ESM.xlsx-High_vs_Low-Gene_name; 13195_2024_1578_MOESM3_ESM.xlsx-High_vs_Medium-Gene_name; 13195_2024_1578_MOESM3_ESM.xlsx-Medium_vs_Low-Gene_name
Genes (1451): TXNRD1 FGFR2 NUB1 CDH17 IGFBP2 CCL8 ATP5IF1 PARK7 ARTN RAB37 PGF WARS1 PILRB NID1 LRP1 TACC3 NFASC FRZB CD28 IL7R ATP6AP2 FABP5 RP2 FKBP7 RTN4R CANT1 TMPRSS5 FCAR GPA33 LAIR2 IL2RA FOLR2 RAB6A FABP9 IL13RA1 DRG2 CLEC1A SPINT1 TNR CLEC4D TNFRSF21 HNMT CD55 CLEC1B CLEC7A IL5 CDHR2 GPC1 TFPI2 CX3CL1 IQGAP2 IFNL1 VWA1 NPTN XRCC4 IGFBP6 NT5E SCARA5 ADA CPVL PCSK9 ZBTB17 MSRA LRRN1 SIGLEC9 FCRL5 ACTN4 MMP8 LILRB2 ENG IL16 SUSD2 CLSPN DSG4 CCL2 DPEP1 MAX VSTM2L PROC PDGFC SORCS2 THBS2 CRHBP PXN STX4 CDHR5 CRLF1 IL20RA DNAJB1 BANK1 ANXA10 TNFRSF1B PSPN ART3 CXCL1 AMN MZT1 GBP4 IFNGR2 PRKAR1A HGS TP53INP1 TIE1 BRK1 GAS6 LYAR WFIKKN2 NELL2 SCGN UBAC1 MSR1 CCL17 IL1R2 CTSF VIM NOTCH3 PPME1 HMBS ERBIN FADD FLRT2 PIK3AP1 CDKN1A DNAJB8 OLR1 SLAMF1 NXPH1 EPHA1 REG3A PRKRA RASA1 ABL1 TYRO3 LILRB1 VSIG4 DCXR RBP2 STX6 ST3GAL1 MPO PVALB GUCA2A VTCN1 THBS4 IL13 FAM3B PRSS2 OPTC CTSO TNFSF13 IL33 INPPL1 PDGFB STC1 ITGB6 KLRD1 AMY2B CCL4 ANXA5 COMT HDGF THOP1 SUMF2 MPI LRRC25 TMSB10 FLT1 VSIR ICOSLG ITM2A LAMA4 CLSTN2 GFRA1 STX16 METAP2 PM20D1 LGMN CEACAM3 STAMBP TFF1 IGFBP4 GGT1 LEPR PCDH17 NCR1 REN CNTN3 RGS8 SERPINB9 CD300E SLAMF8 LHB KLK10 DBI COL9A1 ANGPTL3 GRN CDH5 SULT1A1 PDGFRA MTPN DCTPP1 CD109 ADM DPY30 DAPP1 CCN4 FOLR1 ITGAM PKLR VASH1 SLAMF6 PON3 ESAM DKK1 CRIP2 MARCO SIAE FYB1 WFDC2 LY75 TACSTD2 CLEC6A CGA NFATC3 NCF2 TNFRSF10B SCGB1A1 DKKL1 COL1A1 DNMBP AGRP HSPB1 AGXT EIF4EBP1 CCN2 BST2 RABGAP1L ITGA6 RANGAP1 F11R LXN CDC37 FGF5 CD2AP AMIGO2 PTPN6 PDCD6 ITGB5 EPHA2 TGFBI MAGED1 CEP85 EGFR LBP CXCL10 F7 CRADD CD69 ERBB3 FOXO3 PRELP CPB1 NUCB2 RNASE3 CHL1 ACAA1 SNCG CES1 TYMP TNFRSF19 QPCT LPL CSTB CCL14 NPM1 NCK2 DPP6 GMPR FBP1 DDAH1 TFPI GCNT1 LBR IL17C TGFBR3 GOPC SCARF2 CRTAC1 AXL CD209 MAPK9 IL20 VAMP5 CA1 TGM2 HAVCR2 SCLY PRDX6 KRT5 IRAG2 CD5 IL17RA MEGF10 AKR1B1 CD79B GAL TXNDC15 CRELD2 GFAP ENPP2 AOC3 CLIP2 CLEC4C IGSF3 SIGLEC5 PLA2G1B GHRHR PSME1 SUGT1 PON2 PLA2G4A IL1R1 MAP3K5 SCARB2 DPEP2 IRAK4 PNPT1 NPDC1 TNFRSF13C TDRKH VNN2 IL36R EDA2R DCTN6 ENTPD2 SCARF1 TBC1D5 BCL2L11 STAT5B CD59 FEN1 SSC5D AGER ANG SEZ6L2 GZMH NCAM2 CTSV HYOU1 SPARCL1 RTBDN FST MGLL TBL1X ESM1 CD63 CRACR2A CEACAM21 CXCL12 IGF2R TNFRSF10C WASF1 GLRX PLXNB2 IL15 KLK14 KITLG TIA1 CD58 CASP8 BCAM PLAU CLEC4A C2CD2L LGALS1 LEFTY2 CST5 GNE ERBB2 SCP2 ERP44 LAMP2 EPHB6 TMPRSS15 FLT3LG TRIM5 PSME2 HSD11B1 KLK4 MAPT APEX1 ANKRD54 ITGB2 PQBP1 NPTXR PTEN TNFSF14 NRTN LPO AKT1S1 IL17RB HSP90B1 EPHB4 BAG3 OGFR TSLP BTC OMG LDLR LPCAT2 LILRB5 CD70 TJAP1 CCL5 GH1 ABHD14B MAP4K5 CDH6 CGREF1 RGMB SPOCK1 STC2 PIGR DCTN1 SLIT2 LAT2 SERPINA9 PODXL2 CDNF ACY1 GRAP2 FIS1 TLR3 CRIPTO NMNAT1 NECTIN4 ITGAV KIFBP MPHOSPH8 IL4 GALNT3 LHPP FUT8 SDC1 TPPP3 VWF PAG1 AHSP IFNGR1 ANXA11 MEPE HAGH TFF2 EPO PPM1A CA5A CSF3 BID SPINT2 STX8 DKK3 CCS CEACAM1 AMFR SLITRK6 CLEC14A ATOX1 RIGI CD160 CRKL FABP1 CPPED1 GFRA3 SHMT1 CC2D1A REG1B MMP10 CD27 PAEP WAS CTSH GP1BA SCG3 CLUL1 TIMD4 BMP6 BIRC2 IL6ST GRK5 AK1 WWP2 ADGRG1 NAAA CXADR CRX RCOR1 CD48 CD46 ING1 PSIP1 BST1 GBP2 PPY BGN ARG1 DECR1 CD244 DKK4 BACH1 GP2 TSPAN1 CD4 GGT5 GSAP BAIAP2 MB FAM3C MATN3 COL6A3 CBLN4 NGF ADAM8 COX5B PPP1R12A MANF RHOC SOD1 MDK REG4 DRAXIN GRPEL1 ITIH3 ADAM23 CDC27 IGFBP3 IRAK1 MSMB CRIM1 SPON1 NTF4 MCFD2 CNTN5 CA4 MMP7 LACTB2 ENTPD5 S100P CD300LF ITGA5 VSTM1 EZR F9 FCGR2B CD276 ASGR1 TNNI3 FABP4 MYO9B BOC SEMA3F RRM2 REG1A SETMAR VCAM1 LGALS8 IL6 IGF1R TNFRSF1A CALCOCO1 EDAR ELOA VAT1 OGN CXCL17 CDH3 ACE2 EGFL7 MMP3 ROR1 CXCL14 FLI1 SRC LSM1 MFAP5 CCDC80 ADA2 PADI4 MDGA1 LYPD8 MAVS CA14 SELE GALNT7 SNAP29 IL4R TANK NTRK3 ANGPTL1 PFKFB2 EPS8L2 TREM2 IGFBP7 BAMBI PROK1 CLPS ASAH2 PDLIM7 NPPC PAM IGFBPL1 SCRN1 RGMA NT5C3A ADAMTS16 RETN MIA RSPO1 NCAN IDUA GFOD2 CNTN4 DSC2 CXCL16 DGKZ LYPD3 TPP1 SIGLEC6 DTX3 CD1C IL2 ROBO2 CCL28 CEP43 APRT SPP1 LTBP2 COL18A1 PLA2G2A SERPINE1 PLIN3 NCLN CASP10 CD14 CPA2 SH2D1A CD200 USO1 MPIG6B PRDX3 SPINK4 IL15RA LILRB4 IL10 SIRT2 HCLS1 PSMG3 SPINK5 LY9 MESD PDP1 CDCP1 SESTD1 IL33R CCL27 FAS ALDH3A1 VPS53 ITGA11 TIMP3 PAMR1 CKAP4 PRKAB1 TSHB FES SCG2 KLK8 SIT1 PSG1 PRL AMY2A ITGB1BP1 IL22RA1 NOTCH1 RILP CALB2 LIFR ADAM22 ADAMTS15 PAK4 CA13 PMVK PTK7 PPP1R9B SEZ6L TST SOST PDGFA IL19 CNST GHRL NSFL1C PIK3IP1 FOLR3 CD300C APLP1 SERPINA12 CCL16 CASP1 ICAM2 APOH ITGB1BP2 RELT DPP4 EGLN1 ALPP MCAM TFF3 KRT14 CTSS ULBP2 ILKAP ADAM15 DIABLO CSF2RA KRT19 BCR RNASET2 AXIN1 HBQ1 GFRA2 MLN INHBC RAD23B NBN DARS1 PLA2G10 CBLIF IGFBP1 CCN1 CD40LG TRAF2 SLAMF7 GUSB CLSTN1 LCN2 C4BPB PODXL CD302 AIF1 CLPP CEP20 S100A12 PLAUR RASSF2 TIGAR ANGPTL2 GPC5 LRP11 LGALS4 GPKOW RRM2B SIGLEC1 OXT FXN PGLYRP1 NRP2 TNFRSF8 ENPP7 IL6R P4HB NEFL CXCL13 SFTPD FGF21 THPO PTX3 CDHR1 HMOX1 IKZF2 MUC13 MEGF9 PLAT DNPH1 ATP6V1D CHRDL2 ACAN IL12RB1 WFDC12 ACP5 SELP PECAM1 SSC4D CCL19 VEGFD BIN2 NELL1 MAEA BLVRB GSTA1 PI3 TNFRSF6B DNAJA2 LTO1 HSPG2 CPA1 EIF4B FSTL3 S100A11 APP NOS1 DFFA CA12 IPCEF1 LILRA5 SCAMP3 S100A4 PFDN2 STIP1 CCL20 LRPAP1 NDUFS6 GSTA3 SULT2A1 OBP2B XCL1 SERPINB5 RARRES1 AKR1C4 MEP1B ARSB SORD ENPP5 CD177 CHMP1A TEK METAP1D TIMP1 L1CAM FHIT HPCAL1 KIRREL2 IVD CXCL5 NCAM1 USP8 CCL13 FCGR3B TNFRSF10A CIAPIN1 OSCAR IL17F KLK1 OSM JUN ANXA4 CHEK2 POLR2F LAG3 DDC TAFA5 IL2RB CCL21 SERPINB1 CA11 ARSA SELPLG ADGRE2 IL34 SIGLEC7 FXYD5 SMARCA2 CORO1A MILR1 ATP5PO EFEMP1 CXCL3 WFIKKN1 CES3 CEP164 CST3 TRIM21 TNFRSF11B CHRDL1 SEPTIN9 FGFBP1 SRPK2 PPCDC HNRNPK CASP3 TCL1B EIF4G1 AFP LTA4H CTSB GLOD4 MOG DUOX2 TPT1 TNFSF10 CLEC11A RUVBL1 BCAN CFC1 PADI2 ARID4B IL1B NOS3 ATXN10 CTRC SCARB1 C1QA PEBP1 CEACAM5 ENO1 RBP5 CDON CCL18 PRTFDC1 MET LILRA2 CEACAM8 DCBLD2 HPGDS ADAMTS13 ANPEP PBLD SMOC2 CD6 CCL23 ENTPD6 NCS1 IL18RAP ADAMTS8 GPR37 PLXNB3 AOC1 TNFRSF14 KLB PSMA1 PNLIPRP2 CSF1 CNTNAP2 SEMA7A SKAP2 IL1RAP PSMD9 SPRY2 CRISP2 TNFRSF4 GLO1 KAZALD1 PRSS8 NFATC1 CCL25 CAPG NFKBIE CNDP1 SNX9 CHI3L1 SIGLEC15 GDF2 EPCAM CDH15 VPS37A HAVCR1 CLEC10A PTPRS AREG LRIG1 DAB2 CNPY2 CRNN FAP ENAH HYAL1 TNC ITGB7 MATN2 ECE1 AMBP S100A16 ANXA3 MZB1 CNTN2 LSP1 EFNA4 KIT CAMKK1 GYS1 KYNU DAG1 CXCL9 IL18 C2 IMPA1 FLT3 SLC39A5 PRSS27 TBCB SIRPB1 ENO2 BTN2A1 EDIL3 AMBN FKBP1B KLK12 FETUB VCAN MMP13 NBL1 CRH CETN2 HBEGF RABEPK CLEC5A PRCP IL18BP CD74 ACTA2 PTPRM IL18R1 BMP4 PLXNA4 TP53 CASP2 HMOX2 CTSD HS3ST3B1 SH2B3 CD22 CDSN COMP PRKCQ CREG1 ANGPTL7 MITD1 IL10RA TNFSF12 ADCYAP1R1 CHAC2 CST6 ANGPT2 ARHGAP1 XG MASP1 TCL1A TFRC DCTN2 ICAM3 CPXM1 ATF2 TNFSF13B FOXO1 SEMA4D NINJ1 CDH2 B4GAT1 CHIT1 RSPO3 TNXB PLIN1 MIF NPY EPHA10 HEBP1 LTBR COLEC12 MNDA PSRC1 AGRN IL17A INPP1 IL32 HSPB6 OSMR DUSP3 TPSAB1 PRDX5 PEAR1 CPE CCL3 SPON2 SKAP1 SEMA4C FUS CDH1 FABP6 CPM KLK13 DLL1 RET VEGFC FMR1 LGALS3 KYAT1 PTPN1 ANGPT1 CA2 APOM KLRB1 GNLY CCL22 CD207 CTRB1 SPARC GPNMB IL24 PTGDS FGF19 MSLN HTRA2 FKBP4 CTSL IL3RA ALDH1A1 KLK6 IL12B BPIFB1 KIR2DL3 SFTPA2 ANGPTL4 SLC27A4 SOD2 CD163 GCG CD164 MRPL46 ODAM CCN3 CNPY4 MME CCN5 SLITRK2 IFNG LAT TGFA GGA1 GZMA NUDC MGMT TNFRSF13B PAPPA CA6 GH2 UMOD LAP3 TARBP2 CTSZ ACVRL1 NADK LTBP3 MED18 EGF COL4A1 STK4 WNT9A STXBP3 CARHSP1 CD83 VTA1 PRTN3 HSPA1A FOSB MFAP3 IL1RN MMP1 FGR ROBO1 AGR2 ADGRG2 FMNL1 DCN ALCAM PDCD5 ACP6 FASLG PVR EREG DSG2 PPIB F2R CCL26 TPMT AARSD1 FCRL3 CST7 EFNA1 MYOC KEL GOLM2 IDI2 NAMPT TINAGL1 ARNT F3 CD274 AZU1 PPP3R1 TNFSF11 FCER2 CELA3A CD33 BSG SIRT5 CLC CRHR1 MMP9 PTS VWC2 VASN XPNPEP2 NRCAM LEP EBAG9 IL7 BTN3A2 PPP1R2 GLB1 STK11 BLMH MANSC1 QDPR DPT PDCD1LG2 RAB6B KCNIP4 MMP12 EIF5A SMPDL3A JCHAIN IDS GGH IL5RA MUC16 PRDX1 HAO1 CXCL6 VEGFA CD34 FGF23 ICAM4 IL10RB CERT1 C19orf12 SF3B4 CD38 PILRA GKN1 SDC4 PTN DBNL GDNF GZMB COPE FCRL2 CEBPB CXCL8 TNFAIP8 TIMP4 CCL24 SERPINB8 CTF1 CCT5 SIGLEC10 TGFB1 KDR WASF3 LGALS9 PHOSPHO1 SMAD1 ATG4A MAP2K6 GDF15 NPTX1 ATP6V1F CD40 C1QTNF1 METAP1 NDRG1 DDR1 FABP2 IGSF8 SMAD5 PTH1R ISM1 NUDT2 DLK1 ICA1 DNER GALNT10 ADGRB3 GLT8D2 SSB APBB1IP GP6 DOK2 SERPINA11 UXS1 CR2 LY6D JAM2 CD84 LAIR1 TNFRSF9 FCRL1 RBKS TCN2 PCOLCE PTPRF ERBB4 OMD HS6ST1 DSG3 KIR3DL1 PDCD1 FCGR2A PARP1 ICAM1 SERPINB6 NOMO1 FLT4 ARHGEF12 CALCA STK24 CTSC MFGE8 WIF1 FURIN THY1 SMPD1 CALB1 CLMP SMOC1 CLTA ARHGAP25 TBC1D23 GSTP1 CA9 SLC16A1 LAYN NTF3 ADH4 AHCY SIRPA TREML2 DPP10 SPINK6 ZBTB16 RARRES2 LIF TNFRSF12A LYN CA3 CD300LG SFTPA1 RWDD1 CD200R1 NECTIN2 IL17D LTA ITGB1 SORT1 CD8A ACOX1 SLC39A14 TGFBR2 PCDH1 DPP7 FUCA1 HARS1 CCL11 CD99 CHGB MAD1L1 HK2 MERTK SPINK1 NPPB TXNDC5 NME3 THBD TRIAP1 SRP14 NRP1 MVK PDGFRB SFRP1 BAX LAMP3 ST6GAL1 TXLNA LYPD1 ICAM5 PLPBP FCRL6 FGF2 ISLR2 FCRLB SNAP23 FCN2 SCGB3A2 IKBKG PRTG KRT18 YTHDF3 TBC1D17 B4GALT1 CD99L2 PTPRN2 NID2 HEXIM1 RNF41 PLXDC1 CD93 BAG6 NTRK2 CLEC4G PLTP CCL7 CXCL11 PLA2G7 TNF HGF CCL15 EPHX2 MSTN IL11 VMO1 GALNT2 CNTN1 CRTAM CDKN2D KLK11 FKBP5 SUSD1 LY96 AGR3 PREB SAMD9L NUDT5 TBCC IFNLR1 TNFRSF11A AIFM1 IL1A GFER CES2 YES1 AKT3 PLA2G15

Column: 13195_2024_1578_MOESM3_ESM.xlsx-Prot_vs_ADAS-Gene_name
Genes (1447): AGRP CLEC1B CCL11 IGFBP3 MZT1 IL15RA MAD1L1 PI3 CNPY4 S100A11 EPHA2 SFTPD NAAA PRSS2 BID COL9A1 PRKCQ VWA1 TIA1 ART3 COL1A1 TAFA5 GH2 TNFRSF13C NRP1 RASSF2 SORD IL17C NPM1 LAYN BCR OGFR BST1 NPTXR TACC3 TNFRSF12A CD207 SKAP2 CERT1 RAB6A CDH5 PLPBP PREB CA9 CTSC MITD1 GGT1 PRCP EGLN1 TRIM21 DPP7 PTGDS SULT2A1 CCL25 EIF4B CRACR2A IL5RA PLAUR SIT1 PRKRA MEGF10 LYAR NRTN ICAM2 MYO9B COX5B GALNT2 SERPINA11 NTF4 XCL1 IL18 MRPL46 GDF2 SSB IL13RA1 MANF S100A16 STIP1 COL6A3 GP2 WNT9A AHSP PGLYRP1 GHRL SFTPA1 CDKN2D TFPI EPS8L2 FAS PRELP CA3 RSPO3 IGFBP4 WWP2 TANK TNFRSF1A HSPG2 PPP3R1 MEP1B SOD2 ICOSLG CGA PRTN3 NELL1 SLAMF8 FYB1 KDR LHB SIGLEC1 CD200 AMN IL32 SKAP1 CEP20 CRH PAG1 LYPD1 SPRY2 TNFRSF10C ERP44 MAGED1 ITGB1BP2 QPCT LAIR1 CRHBP CD300C NUDT5 CNTN5 VCAM1 EPHX2 DCBLD2 CTSD CRX FMNL1 RNASET2 ADM C1QA TBCC EFNA1 ANGPTL4 COL4A1 TGFBR2 CCL5 LAIR2 FIS1 SSC4D TBC1D17 HDGF ADGRE2 PPP1R9B IL12B TIMP3 PSIP1 CRIM1 LEPR CHRDL2 IL18BP KLK1 NGF METAP2 CPA1 HBEGF FADD PTPN6 PPME1 FASLG ENTPD6 BAG6 ITGB5 RWDD1 SUMF2 MEPE DNAJB1 PSPN MARCO TXNDC15 PDCD1LG2 DUSP3 ACTN4 MIA CLEC14A SCGB3A2 LGMN WFIKKN2 NFATC3 PGF THOP1 SPINT2 DNPH1 LACTB2 CCL17 LHPP SPON2 SEMA7A CDH15 CBLN4 HMOX1 CD58 WASF1 CLEC7A PSRC1 BTN3A2 DCTPP1 SCARF2 CA6 SNCG SOD1 CSTB SERPINA9 REG1A SETMAR RET IGSF8 HGF FLT3LG GPNMB TNFRSF10A CD28 MFAP5 HSD11B1 HYOU1 FXYD5 AZU1 CPA2 GBP2 RGMA NTRK3 VTCN1 S100A12 NXPH1 IDS PSMG3 BCL2L11 ROBO1 RIGI DECR1 SIGLEC6 LIFR TFF2 INPPL1 IL3RA FGFBP1 CD160 ANGPT1 AGR3 CCN4 SCLY SERPINB5 SPP1 STX4 BCAM ACTA2 PXN CST3 DBI IFNG CD63 KLK14 FOLR2 MSR1 SLAMF1 DAPP1 LCN2 SIGLEC5 FABP2 KYNU GGA1 TFRC SPINK6 ANXA3 TYMP FKBP1B GGT5 IL7 IL1A PARK7 IL10 CXCL16 FGF21 CLPS DLK1 CST7 NBN GOLM2 RANGAP1 NSFL1C CLEC4A TIMP1 PVALB ICAM4 C2 PBLD PILRB CEP85 IL20RA ENO1 CD46 BAIAP2 ADAM23 RTN4R OSMR IL5 ACE2 TGM2 SEPTIN9 PAM JCHAIN ADCYAP1R1 ANXA10 CES2 PCOLCE VMO1 CHI3L1 FURIN CDSN F11R CLEC10A ITGB1 GPC1 TBC1D23 ARG1 NEFL CKAP4 CGREF1 SFTPA2 SFRP1 EDA2R PLA2G7 MLN ITGB2 CRLF1 SEMA3F MMP3 IPCEF1 CDH17 TIE1 SMAD5 IL2 CXCL10 INPP1 AGRN TIMD4 FCGR2A PRDX5 MANSC1 CPVL HK2 NELL2 ACP6 F2R FCRL6 TNFRSF8 ITGB1BP1 APRT IDI2 SORCS2 GFRA2 SRC MMP12 FXN HAVCR1 PDGFB FSTL3 FUCA1 F7 USO1 EPHB6 CD8A IGF1R CXCL14 GNE PLAU CPXM1 HPGDS EGFL7 LILRB5 CLTA PODXL2 CARHSP1 SERPINA12 VCAN NOMO1 CHIT1 KLK4 MED18 APBB1IP NT5E CDH2 TBC1D5 BLMH HGS FCER2 SHMT1 CLSPN NUB1 CXCL3 CEACAM8 SLAMF7 EFNA4 CASP10 VSTM1 TNFRSF10B STX8 PNLIPRP2 TCL1B NPTX1 STX6 LY96 SCGB1A1 CES1 TMSB10 MATN3 FCRLB PDP1 TNFSF14 GALNT10 UBAC1 GRN FLI1 CD209 NID2 ANGPTL7 WFDC12 LTA MIF IL18R1 TGFA DARS1 F9 FLT3 ANXA11 CLEC1A ACVRL1 ULBP2 ADAM15 ATP5PO ATP6V1F PTPRM PFKFB2 DFFA CD300E IL22RA1 FKBP5 HEBP1 IL18RAP SCRN1 GSTA1 KIR2DL3 TNFRSF1B GBP4 DSC2 OSM GDNF PQBP1 GKN1 CCL14 LAMA4 EPHA10 DNAJA2 SCGN DGKZ TNFAIP8 GPA33 COL18A1 CEACAM1 ATP6AP2 ITGB6 SERPINB9 TREM2 KEL EFEMP1 CD200R1 MUC16 RABEPK OXT DRG2 ILKAP FOLR3 ATP5IF1 LTBP2 CASP2 GP6 MZB1 IL6ST CRIP2 CDHR2 LSM1 PPCDC CD244 MAP3K5 MERTK XRCC4 LXN TARBP2 ESM1 CRTAM DPT MEGF9 LAT2 SH2D1A FCN2 IL10RA CXCL13 PRDX1 CXCL12 NCAN HTRA2 BOC TNFSF12 RRM2 LYPD3 GP1BA LRP11 SCAMP3 SPINK1 MDGA1 SIRT2 AFP ERBB3 SNAP23 XPNPEP2 CA1 TNNI3 MGMT ESAM IL10RB POLR2F IL1B CC2D1A SPARC B4GALT1 CCL8 DCTN6 CXCL5 CD69 DCTN1 TNFRSF4 DLL1 RBP2 ENO2 ZBTB16 NCK2 CDNF ANXA4 IL17F C19orf12 WARS1 ENTPD2 CD93 PPIB SLITRK6 CD164 IL2RB PTEN ADAM22 PFDN2 FABP1 BRK1 GUCA2A ENAH TNFSF11 TIGAR BMP4 GZMA ALPP CXCL1 SF3B4 DKK3 USP8 PTS IL16 P4HB CXCL9 FGFR2 RNASE3 FABP4 ISLR2 CREG1 IDUA CDKN1A CNTNAP2 PARP1 TP53 MSTN CD34 SUSD1 LGALS9 KRT19 TBL1X MMP10 S100A4 CCDC80 COMP FGF23 DPP10 TNFRSF14 PLA2G4A GPC5 CD300LG APOH CNTN4 GPR37 LBR NOS1 SPINT1 CTSH LILRA5 EGF CD27 CRNN KLK11 PEAR1 DPEP2 AK1 ADAMTS15 IL4 DPP6 PRKAB1 ENPP5 TNFSF10 DNMBP AXL AOC1 KLB THBS4 CDC37 ISM1 ECE1 SORT1 GFAP GRPEL1 CPPED1 CD4 BAX CELA3A STC1 CA5A MUC13 NME3 CNDP1 GDF15 MAPT RGS8 ST6GAL1 HS6ST1 CAMKK1 SCARB2 EBAG9 ICAM3 ICA1 RABGAP1L PTK7 CD99 NID1 TXNRD1 CD109 NOTCH3 TCN2 TNFRSF19 L1CAM ACOX1 CDH6 PSMD9 FRZB SPON1 CTSO STAT5B EGFR CCL22 VAMP5 RP2 TNFRSF11B REN SRPK2 FLT1 NAMPT TYRO3 IFNGR2 TINAGL1 VSIR TSPAN1 MTPN DAG1 AGER CHGB CEP43 EIF4EBP1 MESD PCSK9 CA12 OSCAR SSC5D PADI4 ICAM1 PHOSPHO1 NCAM1 FGF19 SMAD1 RAB6B GPKOW IGFBP2 PRSS8 REG4 SAMD9L SMOC1 DOK2 NOTCH1 CD163 PRTG THBD CD22 SERPINE1 CASP3 AMBN MYOC GNLY IL1R2 IL36R TNXB CANT1 DIABLO LILRB1 SLITRK2 PLA2G1B MMP9 SPINK4 CPB1 LTO1 HNRNPK MSLN THY1 MB CCL19 LRPAP1 PMVK TMPRSS15 GUSB XG ENG AGR2 DDC IFNL1 NECTIN4 JUN CST5 IL34 VNN2 TNFRSF6B BAMBI MAX TFF3 GSAP CCL21 SLAMF6 TNFSF13B IGFBP1 TJAP1 CCL13 FAM3C CBLIF HAVCR2 GAL ADAM8 CRISP2 SMPD1 RBP5 CEACAM5 LTBP3 STK24 PLXNB3 FUS SIGLEC10 SH2B3 CEP164 CRELD2 HSPB1 CHEK2 SERPINB8 GFRA3 CCN2 CNTN2 ENPP7 FKBP7 CLEC4G CCL18 PCDH17 LGALS3 IL15 FCAR LAP3 RNF41 SLC16A1 EZR KRT14 ATP6V1D ITGAM SEZ6L B4GAT1 ENPP2 TPP1 BLVRB ANGPTL2 HSPB6 C2CD2L IRAK4 MFGE8 KITLG VWF CASP8 CCT5 ALDH3A1 FABP9 LILRA2 AGXT EPCAM TNFRSF21 ABL1 YES1 FCRL5 AMFR SNAP29 PIGR NTRK2 CD83 ADGRG1 TNFRSF13B GRAP2 ADAMTS8 MFAP3 CCL24 LBP IGFBP6 COLEC12 KIR3DL1 TCL1A IL20 ARHGAP1 ARHGEF12 ALCAM KLK6 MCFD2 PDGFA NCS1 EDIL3 CLEC4D KLRD1 EPO CD70 BANK1 ACAN CDON PODXL PVR NADK MCAM GYS1 ACY1 ASAH2 SLC39A14 ROBO2 AMY2A IGFBP7 MAVS ABHD14B RELT FUT8 SIRPB1 AREG TIMP4 JAM2 CCL3 CD59 MGLL FOLR1 SLC39A5 ATG4A LY9 RSPO1 VEGFC SPARCL1 FGF5 SMARCA2 METAP1 PDCD6 LYN NBL1 CCL23 FGR TXLNA DPEP1 WFDC2 GLT8D2 FOXO1 ADH4 CSF1 MPO VSIG4 PILRA PDGFC CCL15 BST2 NFATC1 BIRC2 IL17A SCG2 OGN RAD23B MET QDPR MSMB PLXDC1 CEBPB GLB1 RGMB FKBP4 CHRDL1 ROR1 PIK3IP1 DSG2 LPCAT2 OLR1 EPHA1 NPPC CTSL LRRC25 TLR3 TXNDC5 DPY30 CRKL CLEC5A CSF2RA DRAXIN CD84 PTPRS PPP1R2 APP HAO1 IL1R1 CTRB1 MAP2K6 AMBP KIFBP UMOD BACH1 LPO PPP1R12A IL1RN CDH3 STK4 PROK1 RRM2B ATF2 NPPB PAEP PTPRN2 SDC1 CHL1 CRHR1 SMOC2 LTBR CD99L2 VAT1 LIF CCL4 TDRKH NPDC1 LDLR ERBB2 GH1 SCARB1 TGFBI GRK5 ADGRB3 KRT18 CNTN1 MOG CD74 MAEA CCL2 FLT4 MPI CXCL11 EDAR PNPT1 CRTAC1 CD1C SEZ6L2 GCG SERPINB1 IL4R IL33 PAK4 PTN CORO1A CD300LF SOST SIRPA ACP5 ITGA5 CNTN3 IL7R TPPP3 CD55 CLMP DCTN2 SCG3 PSME1 IL17D UXS1 CLUL1 TRIAP1 CDCP1 PAMR1 SMPDL3A IL17RA OMD ADA GMPR CD302 SESTD1 KLK13 TRIM5 REG1B MMP13 SDC4 LGALS4 NECTIN2 PLAT NCR1 NCF2 SEMA4C VEGFD ANXA5 FCRL2 PLA2G2A AKR1C4 IKBKG METAP1D KYAT1 C1QTNF1 AKT3 SCARA5 PROC CETN2 CXCL6 PDCD1 PSME2 DTX3 CALB1 TPMT PLA2G10 EREG GFOD2 CTSB GLO1 FCGR3B VIM GFRA1 CD276 TGFBR3 FES SULT1A1 S100P FOXO3 KCNIP4 CRADD FHIT ITM2A PRDX3 TNC CCL7 IGF2R GLOD4 RILP SELPLG AHCY CD38 CCS CLEC4C MATN2 HEXIM1 TBCB KIT DKK1 HCLS1 CCL28 MAP4K5 PSMA1 ANGPTL1 LYPD8 TNR CNST CDC27 ANGPT2 ANPEP HSPA1A OPTC BGN ITIH3 VSTM2L OMG KLK10 CD5 WFIKKN1 SCARF1 RASA1 RARRES1 ELOA APOM CLSTN2 GFER DDR1 CXCL17 THBS2 IL6R CCL16 MMP7 MVK SLC27A4 EPHB4 DBNL DDAH1 SELP CTSV KRT5 IL12RB1 LAG3 TSHB PON3 ANGPTL3 FEN1 LY6D BCAN CLC CD6 AXIN1 FLRT2 GHRHR MMP1 LSP1 VTA1 CALCOCO1 CD40 ITGA11 CD274 DCN IGFBPL1 TMPRSS5 GLRX TST MMP8 AIF1 GAS6 FMR1 PSG1 HAGH FAP PLIN3 IL33R IGSF3 CIAPIN1 IL13 VPS53 IFNLR1 HPCAL1 HMOX2 CLIP2 GZMB PLTP CLEC6A SIGLEC15 PDGFRA TREML2 HYAL1 SIAE F3 LGALS1 TGFB1 YTHDF3 SELE PLXNB2 KAZALD1 ADAMTS16 NCAM2 MPHOSPH8 GSTA3 WASF3 NDRG1 PRDX6 NFKBIE ODAM TRAF2 AIFM1 KIRREL2 TFPI2 IL17RB FABP5 CST6 FAM3B CTSF IL2RA CDHR1 HARS1 CTSS LTA4H STX16 ST3GAL1 CA13 CASP1 PAPPA NPTN PRL WAS RAB37 TEK IMPA1 NUCB2 CCL27 HBQ1 LEFTY2 LAT CHMP1A FETUB ADAMTS13 AOC3 CAPG HNMT CHAC2 CA4 IRAG2 PRSS27 STC2 CCL20 PECAM1 NTF3 PTH1R CLSTN1 MASP1 PIK3AP1 EIF4G1 CLPP IL24 CES3 FBP1 COMT GZMH PRTFDC1 LPL NFASC LRP1 CR2 CD40LG NOS3 IL1RAP CA11 RTBDN TP53INP1 THPO BTN2A1 STXBP3 CEACAM21 GALNT7 CEACAM3 LRRN1 COPE APEX1 VWC2 SIGLEC7 CFC1 TPT1 CALB2 PTPN1 CCN3 SUSD2 TACSTD2 ACAA1 CD177 C4BPB ITGA6 RETN CCN1 FOSB ADGRG2 GCNT1 CPM DAB2 CTRC MSRA IKZF2 PLA2G15 CCL26 ENTPD5 NPY ASGR1 LY75 ING1 IL19 PLXNA4 ATOX1 HS3ST3B1 CRIPTO DNAJB8 PCDH1 PTX3 EIF5A GSTP1 HSP90B1 SRP14 SPINK5 CSF3 NUDC CA2 ERBB4 CPE PTPRF PEBP1 SUGT1 SPOCK1 ZBTB17 GGH GALNT3 LAMP3 NCLN TNFRSF9 AKT1S1 IL11 ARHGAP25 PDCD5 CD33 DPP4 NRP2 MDK PKLR ANG DSG3 ITGB7 VASN APLP1 TNFSF13 KLK12 TPSAB1 VPS37A FCRL3 MME IRAK1 SIRT5 RBKS IVD PPY DKK4 STAMBP TSLP CNPY2 CDHR5 STK11 ARSA CXADR SERPINB6 PDLIM7 PM20D1 TNFRSF11A LAMP2 KLK8 PPM1A PADI2 PON2 RHOC CD48 LRIG1 LEP SCP2 LILRB4 BAG3 IFNGR1 PDGFRB AKR1B1 NRCAM BIN2 RCOR1 ATXN10 CLEC11A SIGLEC9 CTF1 ANKRD54 DSG4 REG3A ARSB CX3CL1 MILR1 CD2AP CD79B SEMA4D MPIG6B BTC GOPC NUDT2 NMNAT1 PRKAR1A NDUFS6 ARNT INHBC VASH1 AMIGO2 MNDA ICAM5 ADA2 OBP2B TFF1 FCRL1 FABP6 IQGAP2 BMP6 MAPK9 FGF2 SNX9 RUVBL1 ITGAV VEGFA KLRB1 LILRB2 ARTN ARID4B PLIN1 CALCA BPIFB1 WIF1 ALDH1A1 FCGR2B CDH1 CD14 AMY2B BSG DCXR DUOX2 CCN5 CA14 DNER NT5C3A SLIT2 NINJ1 DKKL1 ERBIN RARRES2 LGALS8 FST HMBS CTSZ
